Paper: PMC8252519
Gene lists read by software from the paper's tables and supplementary files (Rummagene). Names were converted to human gene symbols, whatever the organism studied; row order is not kept.

Column: ANA-90-76-s001.docx-0-4; ANA-90-76-s002.docx-0-Unnamed_4
Caption: for suggestive significance in either the penetrance model or the age‐at‐onset model (Supplementary Table **S1**)  Supplemental Table S1 Variants that have p values < 1.0E‐6 in either penetrance model or age‐at‐onset model  Click here for additional data file
Genes (8): GRIK4, TENM1, TNKS, CLSTN2, CORO1C, NR6A1, KALRN, SEMA6A
